Paper: PMC4529690
Gene lists read by software from the paper's tables and supplementary files (Rummagene). Names were converted to human gene symbols, whatever the organism studied; row order is not kept.

Column: 13075_2015_715_MOESM4_ESM.xls-Sheet1-Supplementary_file_4_Risk_RA_genes_were_proved_to_be_susceptible_to_RA_and_eight_other_diseases_respectively_confirmed_by_Pubmed_literature_database
Genes (92): AFF3, AIF1, AKAP13, ALPK2, ANAPC4, ANK1, APBB1IP, BTNL2, C6orf15, CASP10, CBS, CCL21, CCN4, CDK4, CDK6, CELF2, CFB, CFLAR, CHN2, CIMIP1, CLSPN, COL11A2, CTNNA3, CTNND2, CYP27B1, DCTD, DDR2, EGFR, EPAS1, EPB41L4B, EPHA5, FHIT, FLT3, GAD2, GLIS3, GPX7, HLA-A, HLA-DMB, HLA-DOA, HLA-DPB1, HLA-DQA1, HLA-DRA, HLA-G, HSD17B8, HSPA1B, HTRA1, IL12A, IL19, IL20, IL2RA, IL2RB, IL36B, ITGB3, ITPR3, JAZF1, KCNJ6, KCNMA1, KIF5A, LATS2, LPAR3, LRRTM3, MICA, MMEL1, MOG, NCOA2, NEGR1, NOTCH4, NRG2, PAPSS2, PAX5, PBX1, PRKG1, PRRC2A, PRRC2C, PSORS1C1, PTPN22, PTPRC, PTPRO, RECK, RPA1, RPTOR, RUNX1, SEZ6L, SOD2, SYNRG, TAP2, TCF19, TMPRSS11D, TNFAIP3, TNXB, UBD, VASH1

Column: 13075_2015_715_MOESM2_ESM.xls-Sheet1-Unnamed_2
Genes (457): AAR2, ABCC4, ABCG8, ABLIM1, ABRACL, ACAP2, ACTR2, ADA2, ADAMTSL1, ADARB2, ADCY1, ADCY10, ADCY2, ADCY8, ADGRA1, ADGRF5, ADGRG6, ADGRL3, ADH1A, AFF1, AFF3, AFTPH, AGAP2, AGBL1, AGBL2, AGPAT1, AIF1, AKAP13, ALPK2, AMN1, ANAPC4, ANK1, ANKFY1, ANKRD28, ANKRD6, ANKS1B, ANTXR1, ANXA11, AOPEP, AP4B1, APBB1IP, APOM, ARHGAP21, ART1, ATF3, ATF6B, ATP10A, ATP2B2, ATP5MG, AUTS2, BAG6, BCAP29, BCL2L15, BNIP5, BORA, BORCS8, BTNL2, C12orf42, C2, C6orf15, C6orf47, CA10, CALD1, CAMK2D, CARD14, CASP10, CBS, CCDC3, CCDC6, CCL21, CCN4, CD200, CD247, CDC14A, CDH12, CDH22, CDK4, CDK6, CDK8, CDSN, CELF2, CEP43, CERKL, CFAP299, CFB, CFLAR, CHCHD3, CHN2, CHODL, CHST11, CIMIP1, CIROZ, CLDN20, CLEC12A, CLIC5, CLSPN, COL11A2, COL6A6, COMMD10, COQ8A, CORO2A, CREB5, CRTAC1, CSF2RB, CSMD2, CSNK1A1L, CSNK2B, CTNNA3, CTNND2, CYB5D2, CYP27B1, DAB1, DCDC2, DCHS1, DCLRE1B, DCTD, DDR2, DDX39B, DKK2, DNAH9, DPF3, DPP10, DPP6, DPYD, DYM, DYTN, EEF1AKMT3, EGFR, EHMT2, ELMO1, ENPP4, ENPP5, ENPP6, EPAS1, EPB41L1, EPHA5, ERN1, ETFBKMT, EVC, EYA2, EYS, FANCC, FARP2, FBXO36, FHIP2A, FHIT, FLT3, FRMD4A, FSTL5, GABBR1, GABRB3, GAD2, GALNT13, GAP43, GART, GLDC, GLIS3, GPANK1, GPC5, GPD1L, GPSM3, GRB10, GRID1, GRIK1, GRIK4, GRIK5, GRM7, GTF2H4, GUCA1A, HDAC9, HHAT, HIPK1, HMBOX1, HS6ST3, HSPA1B, HSPA1L, HTRA1, ICAM5, IFNGR2, IGSF5, IL18R1, IL19, IL20, IL2RA, IL2RB, IL36B, INTS9, IP6K3, ITGB3, ITPR3, JAZF1, KAZN, KCND3, KCNH8, KCNIP4, KCNJ5, KCNJ6, KCNMA1, KDM3B, KDM4C, KIAA1217, KIF13B, KIF5A, KRT39, KSR2, KYAT3, LAMB3, LATS2, LHFPL6, LINGO2, LMO7, LPAR3, LRRK1, LRRTM3, LRRTM4, LY6G5B, LY6G6C, MACIR, MACO1, MACROD2, MAGI1, MAGI2, MAGI3, MALRD1, MAN1A2, MANEAL, MAP1B, MAPK10, MCCD1, MDC1, MDN1, METTL1, MICA, MINDY2, MMEL1, MMS19, MOG, MPPED2, MRTFA, MSH5, MTCH2, MTSS1, MUC22, MUCL3, MYO16, NALCN, NAV2, NCAM2, NCAPG2, NCOA2, NEBL, NEGR1, NELFE, NELL2, NFIA, NIBAN1, NIPSNAP2, NMNAT2, NOTCH4, NPAS3, NRG2, NRXN1, NTM, NUF2, NXPH1, OPN3, OR9Q1, P3H2, PAPSS2, PATJ, PAX5, PBX1, PCDH7, PCED1B, PCLO, PCNX2, PDE10A, PDE11A, PLXNA4, POFUT3, POLN, POU2F1, POU5F1, PPHLN1, PPP2R2C, PRDM16, PRICKLE1, PRKAG2, PRKCE, PRKG1, PRORP, PRPF18, PRRC2A, PRRC2C, PRRT1, PRTFDC1, PRXL2B, PSORS1C1, PTGFRN, PTH2R, PTPN22, PTPRC, PTPRD, PTPRO, QKI, RAB19, RALGPS1, RBFOX3, RBMXL1, RECK, REEP2, RFLNA, RGL1, RGS5, RIMS1, RNF217, RNF39, RNF44, RNF8, ROBO2, RPA1, RPS18, RPTOR, RSBN1, RTCB, RUFY3, RUNX1, RYR2, SACS, SAMD3, SAMD4A, SAMD5, SAPCD1, SBF2, SCFD2, SDCCAG8, SDK2, SEMA3E, SEMA5A, SEZ6L, SFTA2, SGCG, SH3YL1, SIAE, SIRT2, SKIC2, SLC10A1, SLC25A36, SLC41A1, SLC46A3, SLC9A8, SLC9A9, SLC9C2, SLIT1, SMCO4, SMOC2, SMYD2, SMYD4, SNX7, SOCS6, SOD2, SOHLH1, SORCS2, SPATA13, SPATA2, SPOCK1, SPON1, SPTLC3, SRBD1, SSC5D, ST6GALNAC3, STARD13, STK10, STK24, STK32C, STX18, STXBP6, SUGCT, SUSD6, SWT1, SYNGAP1, SYNPR, SYNRG, SYT6, TAP2, TASOR2, TBC1D4, TBX15, TBX19, TCF19, TENM3, TENM4, TFB1M, TIAM1, TIAM2, TJP1, TLL1, TMED5, TMEFF1, TMEM117, TMEM163, TMEM50B, TMEM51, TNFAIP3, TNFSF18, TNNI3K, TNS4, TNXB, TP73, TPP1, TRIM10, TRIM23, TRIM26, TRIM31, TRIM36, TRIM40, TRPC4, TRUB1, TSBP1, TSEN15, TSPAN14, TSPAN2, TUBB, TXK, TYW1, TYW1B, UAP1, UBD, UBE4A, UNC13C, UQCC2, USP1, UST, VARS2, VASH1, VPS52, VTI1A, WDR46, XPNPEP3, YAF2, ZBTB16, ZBTB20, ZBTB46, ZDHHC2, ZFC3H1, ZKSCAN3, ZMAT4, ZNF165, ZNF212, ZNF254, ZNF282, ZNF365, ZNF385B, ZSCAN12, ZSCAN23, ZSCAN26, ZSCAN31

Column: 13075_2015_715_MOESM7_ESM.xls-Sheet1-Supplementary_file_7_The_list_of_RA_pleiotropic_genes_replicated_in_MalaCards_and_HuGENavigator
Genes (86): ADAMTS14, AFF3, AIF1, ANAPC4, ANK1, APBB1IP, BTNL2, CASP10, CBS, CCL21, CCN4, CD200, CDK4, CDK6, CFB, CFLAR, CHN2, CLSPN, COL11A2, CTNNA3, CTNND2, CYP27B1, DCTD, DDR2, DPP6, EGFR, EPAS1, FHIT, FLT3, GAD2, GAP43, GLIS3, GPX7, HLA-A, HLA-DOA, HLA-DPB1, HLA-DQA1, HLA-DRA, HLA-G, HSD17B8, HSPA1B, HTRA1, IL12A, IL19, IL2RA, IL2RB, ITGB3, ITPR3, JAZF1, KCNJ6, KCNMA1, KLF3, LATS2, LPAR3, LRRTM3, MICA, MMEL1, NCOA2, NOTCH4, NRG2, PAPSS2, PAX5, PBX1, PRKCE, PRKG1, PTPN22, PTPRC, PTPRO, RECK, RPA1, RPTOR, RUNX1, SIAE, SOD2, SPOCK1, TAP2, TCF19, TMPRSS11D, TNFAIP3, TNNI3K, TNXB, TP73, TSBP1, UBD, VASH1, WFDC1

Column: 13075_2015_715_MOESM7_ESM.xls-Sheet1-Unnamed_2
Genes (88): ADAMTS14, AFF3, AIF1, APBB1IP, BTNL2, C6orf15, CASP10, CBS, CCL21, CD200, CDK4, CDK6, CELF2, CFB, CFLAR, CHN2, CLSPN, COL11A2, CTNNA3, CTNND2, CYP27B1, DCTD, DDR2, EGFR, EPAS1, FHIT, FLT3, GAD2, GLDC, GLIS3, GPC5, GPX7, GRIK4, HLA-A, HLA-DMB, HLA-DOA, HLA-DPB1, HLA-DQA1, HLA-DRA, HLA-G, HSD17B8, HSPA1B, HTRA1, IL12A, IL19, IL20, IL2RA, IL2RB, ITGB3, ITPR3, JAZF1, KCNMA1, KIF5A, LATS2, LPAR3, LRRTM3, MICA, MMEL1, MOG, NCOA2, NEGR1, NOTCH4, NPAS3, NRG2, PAPSS2, PAX5, PBX1, PRKCE, PRKG1, PRRC2A, PSORS1C1, PTPN22, PTPRC, RBFOX1, RECK, RPA1, RPTOR, RUNX1, SEZ6L, SIAE, SOD2, TAP2, TCF19, TNFAIP3, TNXB, TP73, TSBP1, UBD

Column: 13075_2015_715_MOESM3_ESM.xls-sheet1-Unnamed_1
Genes (111): ADAMTS14, ADGRF5, AFF3, AIF1, ALPK2, ANAPC4, ANK1, APBB1IP, BTNL2, C6orf15, CASP10, CBS, CCL21, CCN4, CD200, CDK4, CDK6, CELF2, CFB, CFLAR, CHN2, CIMIP1, CLSPN, COL11A2, CTNNA3, CTNND2, CYP27B1, DCTD, DDR2, DPP6, EGFR, EPAS1, EPB41L4B, FHIT, FLT3, GABRB3, GAD2, GAP43, GLDC, GLIS3, GPC5, GPX7, GRIK4, GRIN2A, HLA-A, HLA-DMB, HLA-DOA, HLA-DPB1, HLA-DQA1, HLA-DRA, HLA-G, HSD17B8, HSPA1B, HTRA1, IL12A, IL19, IL20, IL2RA, IL2RB, IL36B, ITGB3, ITPR3, JAZF1, KCNJ6, KCNMA1, KIF5A, KLF3, LATS2, LPAR3, LRRTM3, MICA, MMEL1, MOG, NCOA2, NEGR1, NOTCH4, NPAS3, NRG2, PAPSS2, PAX5, PBX1, PRKCE, PRKG1, PRRC2A, PRRC2C, PSORS1C1, PTPN22, PTPRC, PTPRO, RBFOX1, RECK, RPA1, RPTOR, RUNX1, SEZ6L, SIAE, SOD2, SPOCK1, SYNRG, TAP2, TCF19, TMPRSS11D, TNFAIP3, TNNI3K, TNXB, TP73, TSBP1, UBD, USP31, VASH1, WFDC1

Column: 13075_2015_715_MOESM5_ESM.xls-sheet1-Unnamed_1
Genes (21): C6orf15, CLSPN, COL11A2, CTNNA3, CTNND2, GPC5, HLA-DPB1, HLA-DQA1, HLA-DRA, HSD17B8, LRRTM3, NCOA2, NPAS3, PSORS1C1, RPA1, TAP2, TMPRSS11D, TNFAIP3, TNXB, TP73, TSBP1

Column: 13075_2015_715_MOESM5_ESM.xls-sheet1-Unnamed_3
Genes (14): AIF1, BTNL2, CLSPN, COL11A2, HLA-DPB1, HLA-DRA, NOTCH4, PRRC2A, PSORS1C1, PTPN22, RPTOR, TAP2, TNXB, TSBP1

Column: 13075_2015_715_MOESM6_ESM.xls-Sheet1-Supplementary_file_6_The_interaction_genes_with_C6orf10_in_gene_networks_and_their_associated_diseases
Genes (14): AIF1, CLSPN, COL11A2, CTNNA3, CTNND2, HLA-DPB1, HLA-DRA, HSD17B8, LRRTM3, NOTCH4, PRRC2A, PSORS1C1, PTPN22, TAP2
